Paper: PMC6071567
Gene lists read by software from the paper's tables and supplementary files (Rummagene). Names were converted to human gene symbols, whatever the organism studied; row order is not kept.

Column: supp_mcs.a002550_Supplemental_Table_S1_.xls-dePP_proteins-Protein
Caption: Supplemental Material
Genes (59): ADGRB2, AKT1, AKT3, ALK, AP2B1, ARHGAP39, ASAP3, ATR, ATXN1L, BCR, BICD2, BOD1L1, BRD2, CARMIL2, CCDC88C, CCT2, CNOT12, EDRF1, EEF2K, EIF4B, ERF, FAM111B, FNBP1L, FRS2, GAB1, GAB2, GAREM2, GNAS, HELZ, HSF1, HVCN1, IRS2, IWS1, KIAA1549, KIF26B, LPIN1, MAP1A, MAPK1, MAPK3, MELK, NEK9, PDCD11, PDCD4, PDZD11, PPP1R12A, PTPN11, RBM4, RECQL4, RPS6, SHC2, SHC3, SLC20A2, SLC35B3, SLC35E1, SOS1, STAM2, SUN2, TJAP1, WDR62
